Gene lists read by software from the paper's tables and supplementary files (Rummagene). Names were converted to human gene symbols, whatever the organism studied; row order is not kept.

Genes (11): ATP6V0A4, CDC14A, CLCNKA, CLDN14, COL9A1, EDN3, MYO3A, MYO7A, NARS2, SLC52A2, TMIE
Column: v1.xml-TABLE_2-Gene

Genes (8): CARMIL1, COX18, DBH, SCP2, TCF19, TENM1, TOP3A, USP31
Column: v1.xml-TABLE_3-Gene

Paper: PMC8195868
